Source: Rummagene, which extracts columns of genes from supplementary tables. Genes are given as human symbols even where the study used another organism, and not in the table's order.

Genes (9): BRCA2, CHEK2, CSNK1E, DLG1, GATA3, LMO4, PHB1, PTEN, TP53
Column: v1.xml-Table_2-BREAST

Genes (6): AR, HPRT1, HSD3B2, PTEN, SRD5A2, TP53
Column: v1.xml-Table_2-Unnamed_2

Paper: PMC2734471
